Paper: PMC12336444
Gene lists read by software from the paper's tables and supplementary files (Rummagene). Names were converted to human gene symbols, whatever the organism studied; row order is not kept.

Column: Table1.xlsx-Sheet1-GENE_id
Genes (1856): AAGAB AAR2 ABCC1 ABCD1 ABCF2 ABHD11 ABHD12 ABHD17C ABHD4 ABHD8 ABI1 ABRACL ABRAXAS2 ABT1 ACBD3 ACKR3 ACLY ACP2 ACSL4 ACTB ACTG1 ACTMAP ACTN4 ACTR2 ACVR1B ADA2 ADCK2 ADGRG1 ADGRL1 ADIPOR1 ADK ADO ADPRS ADRA2C ADRM1 ADSS2 AGBL5 AGPAT2 AGRN AGTRAP AHR AIF1 AIF1L AIFM1 AIMP2 AKAP19 AKIRIN1 AKIRIN2 ALAS1 ALDH18A1 ALDH1B1 ALDH3B1 ALDH3B2 ALDH5A1 ALG3 ALOX5AP ALPL ALYREF AMOTL2 ANKRD65 ANP32E ANPEP ANXA3 AP1M2 AP1S1 AP3M1 APEX1 APEX2 API5 APLP1 APMAP APOA1 APOL1 APOO AQP5 ARF3 ARF4 ARF6 ARHGAP39 ARHGDIB ARL4C ARL4D ARL5A ARL6IP1 ARL6IP5 ARL8A ARMC1 ARMC6 ARMC7 ARPC1B ARV1 ASF1A ASF1B ASRGL1 ASS1 ATAD2 ATF1 ATF5 ATF6 ATL3 ATP13A2 ATP2B4 ATP5F1B ATP5F1C ATP5F1E ATP6AP2 ATP6V0B ATP6V0E2 ATP6V1A ATP6V1B1 ATP6V1F ATP6V1G1 ATP9A ATRN ATXN7L3B AURKA AURKAIP1 AURKB AZIN1 B3GALNT1 B3GALT6 B3GNT2 B3GNT3 B4GALT2 B4GALT5 BACE2 BAG3 BAG5 BAIAP2L1 BAK1 BANF1 BBLN BCAM BCAS2 BCAT1 BCL10 BCL2L1 BCL3 BCL9 BGN BHLHE41 BID BIK BIRC5 BLOC1S3 BLOC1S4 BMP7 BMPR2 BOK BOP1 BPGM BPNT1 BPNT2 BRCC3 BRK1 BROX BSPRY BTG3 BYSL BZW2 C11orf68 C12orf75 C17orf58 C19orf33 C19orf53 C1GALT1C1 C1QA C1QB C1QBP C1QC C1orf122 C1orf198 C1orf210 C1orf53 C1orf56 C2 C3orf38 C5orf15 C5orf22 C6orf132 C6orf136 C6orf62 C8orf33 C8orf82 CAAP1 CABLES2 CACNG4 CALR CALU CAMSAP3 CANT1 CAP1 CAPG CAPZA1 CASKIN2 CASP2 CASP3 CASP6 CASP8 CBLC CBX4 CBX5 CCDC120 CCDC124 CCDC167 CCDC43 CCDC51 CCDC6 CCDC71 CCDC85B CCDC86 CCL2 CCL28 CCL5 CCN2 CCNA1 CCNA2 CCNB1 CCNB2 CCND1 CCNE1 CD14 CD24 CD2AP CD4 CD47 CD52 CD53 CD74 CD82 CD9 CDC123 CDC20 CDC42 CDC42EP1 CDC42EP5 CDC50B CDCA4 CDCA5 CDCA8 CDCP1 CDH1 CDH2 CDH6 CDK1 CDK2AP2 CDK5 CDKN2A CDKN2D CDKN3 CDR2L CDT1 CDYL CEBPB CEBPG CELSR1 CELSR2 CENPA CENPB CENPW CEP170B CEP20 CEP55 CETN2 CFB CGN CHAMP1 CHCHD1 CHCHD10 CHCHD2 CHCHD3 CHI3L1 CHMP1B CHMP4B CHMP4C CHP1 CHPF2 CHRAC1 CHST1 CIAO2A CIB1 CIMAP1B CIPC CISD2 CITED4 CKAP2 CKAP4 CKS1B CKS2 CLCF1 CLDN1 CLDN10 CLDN16 CLDN3 CLDN4 CLDN6 CLDN7 CLEC11A CLIC1 CLIC3 CLIC4 CLIC5 CLN6 CMTM6 CMTM7 CMTM8 CNFN CNKSR1 CNNM4 CNOT11 CNPY3 COA6 COL4A1 COL9A2 COMMD7 COMMD8 COMTD1 COP1 COPA COPE CORO1A COX5A COX5B COX6B1 COX7B COX8A COXFA4L2 CP CPSF3 CPT2 CPTP CPXM1 CRABP1 CRABP2 CRACR2B CRB3 CREB3 CREG1 CRIP2 CRIPT CRK CSE1L CSF1 CSF1R CSNK2A1 CSTB CSTF2 CTHRC1 CTNNBIP1 CTSB CTSD CTSS CTSZ CTTNBP2NL CTU1 CTXN1 CUL7 CXADR CXCL10 CXCL16 CXCL17 CXCR4 CXXC5 CYB561 CYBA CYBB CYC1 CYCS CYP2S1 CYP4B1 CYRIB CYSTM1 DAD1 DAG1 DAPL1 DARS2 DBN1 DBNDD1 DCAF12 DCAF15 DCAF7 DCK DCTPP1 DCUN1D5 DDAH1 DDR1 DDX21 DDX28 DEFB1 DEGS1 DEK DENND2D DENR DEPTOR DERA DESI2 DFFA DHCR24 DIAPH1 DIPK1B DLAT DMTN DNAAF2 DNAJA1 DNAJC30 DNAJC5 DNASE2 DNPH1 DNTTIP1 DOK5 DOK7 DOLK DOLPP1 DPH2 DPH3 DPM1 DPP3 DSG2 DSN1 DSP DTX3L DTYMK DUSP14 DUSP2 DUSP23 DUSP6 DYNC2I2 DYRK1B DYRK2 E2F1 ECHDC3 ECHS1 ECT2 EDEM2 EEFSEC EFCAB14 EFHD2 EFNA1 EFNA4 EFNB1 EFNB2 EFR3A EGFL6 EHD4 EHF EI24 EID2 EIF2AK1 EIF2AK2 EIF2S2 EIF4EBP1 EIF4EBP2 EIF5A EIF5B EIF6 ELF3 ELF4 ELK3 ELMO3 ELOB ELOVL1 ELP4 EMID1 EMX2 ENDOG ENO1 ENOPH1 ENPP5 ENTREP3 EPCAM EPHA1 EPHA2 EPHB3 EPS8L1 ERBB3 ERF ERG28 ERH ERI3 ERMP1 ERO1A ERP27 ERP44 ESPN ESR1 ESRP1 ESRP2 ESRRA ETV4 ETV6 EVPL EXOSC4 EXOSC5 EYA2 EZR F11R F2RL1 F8A1 FADD FAHD1 FAM107A FAM110A FAM120A FAM171A1 FAM171A2 FAM222B FAM32A FAM43A FARSA FARSB FASTKD5 FBP1 FBXL14 FBXL6 FBXO2 FBXO34 FBXO6 FBXW9 FCER1G FCGR3A FCHO1 FDX1 FEN1 FGD1 FGF18 FGFRL1 FH FJX1 FKBP1A FKBP4 FKBPL FLAD1 FLOT2 FNBP1L FNDC10 FOLR1 FOXJ1 FOXM1 FOXO6 FOXP4 FOXQ1 FOXRED2 FRAT2 FRMD8 FSCN1 FTL FUCA1 FURIN FUT8 FXYD3 FXYD5 FZD2 FZD6 GAA GAB2 GADD45GIP1 GALE GALM GALNT1 GALNT3 GALNT6 GAPDH GARIN5A GATAD2A GATAD2B GBA1 GCA GDE1 GDI2 GEMIN7 GET3 GFPT1 GFUS GGCT GGH GGT6 GHITM GID8 GIPC1 GJB1 GLB1 GLE1 GLIPR2 GLO1 GLTP GM2A GMCL1 GMIP GNA13 GNG5 GNL3L GNPNAT1 GOLGA5 GOLGA7 GOLPH3 GOLPH3L GOLT1B GON7 GORASP2 GOT1 GOT2 GPAA1 GPD2 GPKOW GPR137B GPR27 GPSM3 GPT2 GPX1 GPX7 GRB2 GRB7 GRHL2 GRINA GRK6 GRN GSK3B GSS GSTP1 GTF2A1 GTF3A GTF3C6 GUCY1B1 GYS1 H1-0 H1-10 H1-2 H2AC25 H2AC6 H2AC8 H2AX H2BC12 H2BC5 H4C3 H4C8 H4C9 HACD2 HAPLN3 HCCS HCFC1 HCST HDGF HELZ2 HES1 HES4 HES6 HEXIM1 HEY2 HGH1 HIBADH HID1 HIGD1A HIGD2A HINT3 HIP1 HLA-B HLA-C HLA-DMA HLA-DMB HLA-DOA HLA-DPA1 HLA-DPB1 HLA-DQA1 HLA-DQB1 HLA-DRA HLA-DRB1 HLA-DRB5 HMGA1 HMGB3 HMGN3 HMGN4 HNRNPA0 HNRNPAB HNRNPF HOXB2 HOXB7 HOXC4 HPN HPRT1 HPS6 HS6ST1 HSD11B2 HSD17B10 HSD17B8 HSD3B7 HSP90AB1 HSPA4 HSPA5 HSPB1 HSPBP1 ICAM1 ICMT ID4 IDH2 IER3 IER3IP1 IER5L IFI27 IFI44 IFI44L IFI6 IFIH1 IFIT1 IFIT2 IFIT3 IFIT5 IFITM3 IFNAR1 IFNGR2 IGF2 IGF2BP2 IGSF8 IGSF9 IL10RB IL13RA1 IL32 IL4I1 ILF2 ILRUN INAFM2 INAVA INCENP INHBB INTS13 INTS5 IQANK1 IRAK1 IRF2BP1 IRF2BPL IRF6 IRF7 ISG15 ISOC1 ITGA3 ITGA6 ITGB2 ITGB4 ITGB5 ITGB8 ITM2C ITPKB ITPR3 JAGN1 JCHAIN JPT1 JPT2 JTB JUP KCNK15 KCNK5 KCTD12 KCTD5 KDELR1 KDELR2 KDELR3 KDF1 KDM1B KDM4A KEAP1 KIAA0040 KIAA1217 KIAA2013 KIF11 KIF20A KIF2C KIF3B KIF5B KIFC1 KLF10 KLF16 KLF5 KLHDC3 KLHDC9 KLHL12 KLHL14 KLHL9 KLK10 KLK11 KLK5 KLK6 KLK7 KLK8 KPNA2 KPNA3 KPNA4 KPNA6 KRAS KRCC1 KRT10 KRT17 KRT18 KRT19 KRT23 KRT7 KRT8 KRTCAP3 LACTB2 LAD1 LAGE3 LAMA5 LAMB3 LAMC1 LAMC2 LAMP5 LAMTOR2 LAP3 LAPTM4B LAPTM5 LARGE2 LCN2 LCP1 LDHA LDOC1 LEMD1 LGALS3BP LGALS9 LGR6 LIN7C LINGO1 LLGL2 LMAN2 LMNB1 LMNB2 LOC102723407 LPAR2 LPAR3 LRATD2 LRFN4 LRIG1 LRRC42 LRRC58 LRRC59 LRRC61 LRRC8D LRRN2 LRRTM1 LSM2 LSM3 LSM4 LSP1 LSR LTAP1 LY6E LYN LYPD1 LYPD2 LYPD6B LYPLA1 LYPLA2 LYZ LZTS3 MACROH2A2 MAD2L1BP MAF1 MAFB MAGEF1 MAGT1 MAIP1 MAL MAL2 MAML2 MAP1S MAP2K3 MAPK13 MAPK15 MAPK8IP1 MAPRE1 MARCKS MARK2 MAVS MBOAT1 MCM2 MCM3 MCM4 MCM6 MCU MCUR1 MDH2 MEA1 MECOM MED18 MED19 MED20 MED29 MELK MEPCE MEST METRN METTL13 METTL18 MEX3A MEX3D MFHAS1 MFSD6 MGAT5 MGME1 MGST1 MICALL1 MIEN1 MIS18A MISP MISP3 MIX23 MKI67 MLF1 MMGT1 MMP11 MMP15 MMP7 MMP9 MOAP1 MOB1A MOGS MOSPD3 MPP7 MPV17L2 MPZL2 MRGBP MROH6 MRPL12 MRPL14 MRPL15 MRPL18 MRPL19 MRPL3 MRPL30 MRPL34 MRPL35 MRPL37 MRPL39 MRPL44 MRPL47 MRPL57 MRPL58 MRPS10 MRPS12 MRPS15 MRPS16 MRPS17 MRPS18A MRPS18B MRPS21 MRPS26 MRPS34 MRPS35 MRTO4 MSH2 MSI1 MSLN MT-CO1 MT-CO2 MT-CO3 MT-CYB MT-ND1 MT-ND4 MT-ND5 MT-ND6 MT1E MT1F MT1G MTCH2 MTCL2 MTDH MTERF3 MTHFD2 MTIF2 MTPN MTX2 MUC1 MUC16 MUL1 MXRA5 MYBL2 MYCBP MYCL MYD88 MYH14 MYL12B MYOF MYPOP MZT1 NAB1 NABP2 NACC1 NAXE NBDY NCAPD2 NCBP2AS2 NCK2 NCOA4 NCS1 NDC1 NDFIP2 NDRG3 NDUFA1 NDUFA6 NDUFA8 NDUFB11 NDUFB3 NDUFB6 NDUFB7 NDUFB9 NDUFS5 NDUFS6 NECTIN2 NEK2 NEK6 NELFB NET1 NFIX NFKBIB NFKBIE NHERF1 NHSL3 NIBAN2 NICOL1 NIF3L1 NIFK NIP7 NIPSNAP1 NIPSNAP3A NMB NMI NMU NOA1 NOL10 NOL4L NOLC1 NOP10 NOTCH3 NOXA1 NPM3 NPR1 NPTXR NPW NQO1 NR2C2AP NR2F6 NRARP NRAS NRBF2 NRGN NRM NSDHL NSF NSMCE3 NUAK2 NUDT14 NUDT15 NUDT16L1 NUDT19 NUP153 NUP210 NUPR2 NUSAP1 NXN NXPH4 NXT1 NXT2 OAS1 OAS2 OAS3 OCIAD2 ODC1 OGDH OPLAH ORAI1 OST4 OSTF1 OTUD1 OVOL2 OXLD1 P4HA1 PAFAH1B2 PAFAH1B3 PAK1IP1 PAK2 PAPSS1 PAQR4 PARD6B PARP1 PARP14 PARP4 PARS2 PATL1 PATZ1 PAX8 PBK PCBD1 PCDH1 PCLAF PCNA PCNX3 PCSK1N PDCD2L PDCL PDCL3 PDGFB PDIA4 PDLIM1 PDRG1 PDZD11 PDZK1IP1 PEA15 PELI1 PEMT PERP PEX11B PFDN1 PFDN2 PFKP PFN1 PFN2 PGAM5 PGAP6 PGD PGGHG PGP PGRMC1 PHACTR4 PHF23 PHF5A PHLDA2 PHLDA3 PI3 PIGT PIGU PIM2 PIP4K2C PIP5K1A PITPNM1 PKM PKN1 PKP3 PLAAT4 PLAGL2 PLAU PLBD1 PLEC PLEKHB1 PLEKHB2 PLEKHF1 PLEKHF2 PLGRKT PLK1 PLP2 PLVAP PMVK PNO1 PNOC PNP PNPO POC1A PODXL PODXL2 POFUT1 POGK POLDIP2 POLE3 POLR2D POLR2J POLR2K POLR2L POLR3C POLR3K POMP POP7 PPDPF PPIF PPIH PPIL1 PPL PPM1G PPP1CA PPP1R11 PPP1R14B PPP1R15B PPP1R1B PPP1R26 PPP1R8 PPP2R5A PPP4C PPP6C PPT1 PRADC1 PRAF2 PRAME PRDX5 PRDX6 PRELID3B PRICKLE3 PRIMA1 PRKAR2A PRKCD PRKCI PRKX PRMT2IP PRMT6 PROM2 PROSER2 PRPF6 PRR15 PRR15L PRR36 PRR7 PRRX2 PRSS2 PRSS21 PRSS8 PRUNE1 PRXL2B PSAT1 PSENEN PSMB2 PSMB3 PSMB5 PSMB8 PSMB9 PSMC4 PSMD10 PSMD8 PSME3 PSPH PSRC1 PTBP3 PTGDS PTGS1 PTMS PTN PTPN23 PTPN6 PTPRF PTRHD1 PTTG1 PTTG1IP PUF60 PURB PWWP2B PYCR1 PYCR3 PYGB PYGO2 QPCTL RAB10 RAB11B RAB1B RAB25 RAB32 RAB3D RAB5A RAB6A RAB7A RABIF RAC1 RAC2 RAC3 RACGAP1 RAD23A RAD23B RAD51AP1 RALA RALB RALBP1 RAP1GAP RAP2B RARG RASSF7 RBBP5 RBBP8 RBBP9 RBM15B RBM38 RBM47 RBMXL1 RCC1 RCC2 RCOR1 REC8 RECQL4 REEP3 REEP4 RELB REPIN1 REST RFC2 RFC3 RFK RFX1 RFX5 RGCC RGL3 RGS10 RGS19 RHBDD2 RHEX RHNO1 RHOD RHOG RHPN1 RHPN2 RIGI RIMOC1 RIN2 RIPK1 RIPK2 RIPK4 RITA1 RMI2 RMND5A RNASE1 RNASE6 RNASEH2A RND3 RNF113A RNF139 RNF144B RNF187 RNF19B RNF2 RNF208 RNF24 RNF26 RNF5 ROMO1 RPF1 RPIA RPL39L RPN1 RPN2 RPP25L RPP38 RPRD2 RPS26 RPS6KA1 RPS6KA4 RPUSD1 RRAGA RRAS RRBP1 RRM2 RRP36 RRP9 RRS1 RTKN RTL8A RTN3 RTP4 S100A1 S100A11 S100A14 S100A16 S100A2 S100A4 S100A6 S100A9 SAA1 SAC3D1 SACK1D SACK1H SAMD1 SAMD10 SAP130 SAYSD1 SBK1 SCAF1 SCAMP1 SCAMP2 SCAMP3 SCARA3 SCCPDH SCGB1D2 SCGB2A1 SCNN1A SCO2 SCRIB SCX SDC1 SDC3 SDC4 SDE2 SDF2L1 SDHAF1 SDHAF3 SDHAF4 SDHB SDSL SEC23B SEC61A1 SECTM1 SEL1L3 SELENON SELENOT SEMA3F SEPHS1 SEPHS2 SERINC2 SERPINA1 SERPINB1 SERTAD1 SETD1A SEZ6L2 SF3B4 SF3B5 SF3B6 SFN SFRP2 SGPL1 SGPP2 SH2B2 SH3BGRL3 SH3KBP1 SHARPIN SHMT2 SIAH2 SIGMAR1 SINHCAF SIPA1L3 SKA2 SKIL SKP2 SLAIN1 SLBP SLC12A7 SLC16A1 SLC16A5 SLC18B1 SLC1A5 SLC25A1 SLC25A10 SLC25A11 SLC25A13 SLC25A20 SLC25A23 SLC25A24 SLC25A38 SLC25A39 SLC25A5 SLC27A4 SLC29A2 SLC29A3 SLC2A1 SLC30A1 SLC30A6 SLC31A1 SLC33A2 SLC34A2 SLC35A2 SLC35A4 SLC35B2 SLC35B3 SLC35C1 SLC35E1 SLC35F2 SLC35F6 SLC38A1 SLC39A1 SLC39A4 SLC44A1 SLC44A2 SLC44A4 SLC45A4 SLC4A11 SLC50A1 SLC52A2 SLC61A1 SLC66A3 SLC6A8 SLC71A1 SLC71A2 SLC7A1 SLC7A5 SLCO3A1 SLPI SLX9 SMARCC1 SMG7 SMIM10L1 SMIM15 SMIM22 SMIM30 SMPDL3B SNAPIN SNCG SNRPB SNRPC SNX12 SNX4 SNX6 SNX7 SOCS1 SOCS3 SORL1 SORT1 SOX12 SOX17 SOX18 SOX4 SOX9 SP1 SP2 SPATA2 SPATA2L SPC24 SPDEF SPI1 SPINDOC SPINT1 SPINT2 SPOCK2 SPON1 SPP1 SPR SPRED2 SPSB1 SPTBN2 SPTLC2 SPTSSA SQLE SRD5A3 SRGN SRM SRP9 SRPK1 SRSF8 SS18L2 SSNA1 SST ST14 ST3GAL1 ST6GAL1 ST6GALNAC5 STARD7 STAT1 STAU1 STEAP1 STEAP3 STK35 STK38 STK38L STMP1 STOML2 STON2 STRAP STXBP2 STYXL1 SUCLG2 SUMO1 SUMO3 SURF2 SURF4 SUSD2 SUSD3 SYAP1 SYK SYNE4 SYNGR2 SYPL1 TACC3 TACSTD2 TAF13 TAF9B TAGLN2 TAP1 TAPBP TAPBPL TBCC TBL1XR1 TC2N TCEAL8 TCF19 TEAD2 TEAD4 TES TFAM TFAP2C TFB2M TFDP1 TFPT TGIF2 TGS1 THAP8 THEM6 THEMIS2 THOC6 THSD4 THY1 TICAM1 TIMCC TIMELESS TIMM10 TIMM17B TIMM22 TIMM23 TIMM29 TIMM8B TIMMDC1 TIPRL TJP3 TK1 TLCD1 TLCD3A TLNRD1 TM4SF1 TM9SF2 TM9SF4 TMBIM6 TMC4 TMC6 TMED2 TMED7 TMEM102 TMEM115 TMEM123 TMEM125 TMEM139 TMEM14A TMEM14C TMEM160 TMEM167A TMEM179B TMEM184B TMEM185B TMEM187 TMEM203 TMEM209 TMEM223 TMEM238 TMEM250 TMEM254 TMEM267 TMEM33 TMEM50A TMEM54 TMEM60 TMEM63B TMEM69 TMEM87B TMEM97 TMPRSS3 TMSB10 TMT1B TMUB1 TMX1 TNFAIP1 TNFAIP2 TNFRSF12A TNFRSF21 TNFSF10 TNNT1 TNPO3 TOMM20 TOMM22 TOMM34 TONSL TOP1 TOP2A TOR1B TP53 TP53I11 TP53I3 TP53RK TPD52 TPI1 TPM3 TPMT TPPP3 TPRG1L TPX2 TRAF4 TRAF7 TRAM1 TRAPPC1 TRAPPC6A TRAPPC9 TREM2 TRIAP1 TRIB1 TRIB3 TRIM14 TRIM26 TRIM29 TRIM44 TRIM8 TRIP13 TRMT10C TRMT6 TRNP1 TROAP TRPC4AP TRUB1 TSEN15 TSN TSPAN1 TSPAN12 TSPAN13 TSPAN15 TSPAN33 TSPO TSR3 TTC1 TTI1 TTYH3 TUBA1C TUBB TUBB4B TUBG1 TUFM TUSC1 TUSC2 TWF1 TWF2 TWSG1 TXN TXNDC12 TXNDC9 TYMP TYMS TYROBP TYW2 UBALD2 UBE2C UBE2H UBE2J1 UBE2K UBE2L3 UBE2L6 UBE2M UBE2R2 UBE2S UBE2T UBL4A UBL7 UBQLN2 UBQLN4 UBTD1 UBTD2 UBXN2B UCP2 UGGT1 UGT2B7 UHMK1 UNC5B UNC93B1 UNG UPK3B UQCC3 UQCC4 UQCR10 UQCRFS1 USP1 USP18 USP5 UTP3 VAMP7 VAMP8 VANGL1 VANGL2 VASN VASP VAV2 VBP1 VDAC1 VGLL1 VKORC1L1 VMA21 VPS18 VPS26A VPS37D VRK1 VSIG4 VTCN1 VWA1 WARS1 WASHC5 WBP11 WDR43 WDR77 WFDC2 WIPF2 WNT10A WSB2 WT1 WWC1 XPOT XPR1 XRN2 XTBD1 XXYLT1 YARS2 YBX1 YDJC YEATS4 YES1 YIPF1 YIPF2 YIPF5 YRDC YTHDF1 YTHDF2 YWHAB YWHAG YWHAH YWHAQ ZBED2 ZBTB10 ZBTB12 ZBTB33 ZBTB45 ZBTB5 ZBTB7A ZBTB7B ZBTB7C ZC3H12A ZC3H3 ZC3HAV1 ZCCHC17 ZCCHC3 ZCRB1 ZDHHC12 ZDHHC20 ZDHHC5 ZDHHC9 ZMPSTE24 ZMYND8 ZNF185 ZNF217 ZNF282 ZNF362 ZNF385A ZNF467 ZNF48 ZNF503 ZNF524 ZNF574 ZNF579 ZNF622 ZNF623 ZNF627 ZNF629 ZNF664 ZNF672 ZNF687 ZNF691 ZNF703 ZNF768 ZNF777 ZNF787 ZNF865 ZNFX1 ZNHIT2 ZNRF2 ZSCAN16 ZSWIM1 ZSWIM4 ZW10 ZWINT

Column: Table2.xlsx-肿瘤标志物-gene
Genes (81): ALDOA ATP5MC3 BCAM BEX3 BSG C19orf33 CARHSP1 CD24 CD9 CHCHD2 CLDN3 CLDN4 CLU COX5B COXFA4 CP CRIP2 CUTA CXXC5 DEK DMKN EEF1A1 ELOB EMX2 EPCAM GAPDH GSTP1 H3-3A H4C3 HINT1 HMGN1 HMGN2 HMGN3 HSP90AA1 HSP90AB1 HSPB1 HSPD1 HSPE1 IFI27 KRT18 KRT19 KRT7 KRT8 MDK MIF MMP7 MSLN MT-CO1 MT-CO2 MT-CO3 MT-ND1 MT-ND4 MUC1 MZT2B NDUFB9 NPM1 NUCKS1 OCIAD2 PAX8 PERP PKM PPDPF PPIA PRDX5 PRDX6 PTMA RHEX RPL39 RPL41 S100A1 S100A10 S100A13 SLPI SNRPE SOX4 SPINT2 TM4SF1 TNNT1 TSTD1 WFDC2 YWHAE
